Source: Rummagene, which extracts columns of genes from supplementary tables. Genes are given as human symbols even where the study used another organism, and not in the table's order.

Genes (17): ATF4 ATF6 CLCN7 CTSD DDIT3 EIF2AK3 GAPDH GLA HPRT1 LAMP1 MCOLN1 MITF MT-ATP6 NAGLU TFE3 TFEB XBP1
Column: 41419_2019_1478_MOESM1_ESM.docx-1-Gene
Caption: on monolayer after 9 days of CaCl2, but not with CaCO3 incubation (Supplementary Fig. **1a**)  Supplementary Information

Paper: PMC6425001
